Paper: PMC3638713 (part 13 of 31)
Gene lists read by software from the paper's tables and supplementary files (Rummagene). Names were converted to human gene symbols, whatever the organism studied; row order is not kept.

Column: OTT-6-447-S4.xml.xls-t-test_p-value_threshold_0_01-Unnamed_120
Caption: Health. The fold changes of genes that were upregulated in cancer are also reported (**Supplementary Table 4**)  The fold change of genes that were upregulated in cancer
Genes (2259): PGF, ZNF384, CCNL2, XPNPEP3, CYB561, RREB1, DLGAP4, TAX1BP1, ACTR2, ATP2B2, PTBP3, PPP1R13L, RBBP4, RPL38, ECT2, CDC5L, USP18, TFB2M, SFN, TPI1, NAT9, MKI67, PERP, ATP13A1, GSDME, NIT2, RPLP0, CCT3, CKAP2, PTPRF, MRM1, ACRV1, CLDN7, LDHC, YIPF3, PTPN4, PLS1, SSR4, MCTP2, EFNA3, RGS12, WDHD1, LIMK1, LSM12, SKIC2, CENPU, SPINT1, SLC25A14, NVL, PFKL, QPRT, SLC25A17, SMN2, NONO, NDUFC2, EXOSC4, KLHL7, TANC2, ENO1, ASCC2, LOXL1, RABIF, IMPDH2, TM9SF1, SLC67A1, TMEM62, THNSL2, SUB1, GCAT, PPME1, PML, CPSF6, NDUFS6, HILPDA, MOGS, NTN1, ENTPD7, NDUFV1, RER1, DPP4, GRAMD2B, GATAD1, P4HA1, UBE2C, PNN, NT5E, GYG2, ZBTB25, B3GNT4, KPNA1, ERI3, OPLAH, SMN1, ACAD8, RBBP5, POLQ, CPSF1, EIF3I, ACTR5, RALY, MST1R, AXIN1, AAAS, XAGE1B, HNRNPAB, RAD23B, RHBDF2, NUBP2, DNAJC10, PIDD1, LIG3, BRIX1, FUCA1, POSTN, COL9A2, RPL39L, IGL, ERI2, EIF3B, PEDS1-UBE2V1, FGF13, DDX11, GDF15, METAP1, KIF2A, OSBPL2, SULF1, VCAN, CBX1, GTF2H2C, CENPA, RAB15, PGK1, SUZ12, PAFAH1B3, JMJD4, PPFIA4, MCM2, TTF2, FLRT1, TBC1D10B, MFN1, COA1, WDR70, SLC12A8, OVGP1, ABCA12, NUP43, KPNA2, H2BC12, ALOXE3, ADAT1, AGRN, PLXNA3, BCL11A, RAD54L, POLR1C, MFAP2, SLC6A8, TIMM8A, TRMT2B, CLNS1A, RECQL4, CR2, PABPC4, TMEM106C, XPO6, UBFD1, TIMM9, TMED3, CHRNB3, SAR1B, PRSS16, YIPF1, DEAF1, GLB1L2, RRM1, GSS, BRCA1, MAGED4, RITA1, RASAL1, TTK, CBFB, PDPK1, PGRMC1, MAGED4B, NANS, AGO3, NCOA2, RECQL5, GALNT1, TENM4, FPGS, SNRNP200, EXOC7, SLC9A2, ZNF74, MICALL2, SSBP1, ANP32E, TOM1L1, CORO2A, ADAM8, EIF6, UROS, GTSE1, ZNF623, TMEM183A, OGT, LRRC20, RMI1, LRP8, RPE, DIO1, PARP1, ATP10B, TSEN34, TIMM13, GMNN, RHBDF1, PSD3, ZDHHC18, OSBP, NPM1, EFNA1, GUSB, SH3TC1, CDC27, RANBP1, RAB27A, TRIM2, DDOST, MAP2K2, RPL8, HES1, ZNF430, CTAGE4, CYBC1, CEP152, MANF, TBCE, PTEN, HOXD3, SET, AIMP2, MACROH2A1, TM9SF4, CLDN4, CEACAM6, ABCC10, SNN, KIF20A, IPO13, SNAP29, CEACAM5, SSR2, WHRN, RRAS2, ANGEL2, PBX2, ABCC6, STAT1, PEX11B, FUT2, SPC25, PON1, MRPL42, TRIM68, LIME1, PRPF40A, PRORP, CILP, HSPB1, CAMKK2, CSNK1G3, SUOX, HS2ST1, RACGAP1, RAD51, METTL17, CREB3L2, TLCD3A, PRKDC, RPL13, NBPF10, ZBTB43, DNAJA3, PPIB, FKBP11, BIK, ARSA, MYO6, OGFOD3, LAD1, COA4, IKZF3, WNT3, RIMBP2, SLC1A7, PAM16, TRNAU1AP, GDAP2, SLC35D1, KCNN4, LRRC15, NDUFB11, CEP55, APEX1, ZNF544, HNRNPUL2, AHCY, MUC1, ERH, ZC3H15, TAF2, PDE4DIP, MARK2, FOXK2, ATF6, TNK2, AGT, HCFC1, TNK1, CRTC1, FRK, RAB5IF, DVL2, POP4, MCM3, NUP62, ST14, L2HGDH, HELLS, TCL1A, FKBP2, ZBTB7B, SLC37A4, TREX2, SRI, EFNA5, CRCP, PPDPF, LRRC31, ZNF43, DHRS11, GLS2, THG1L, ATP1B1, SLX1A, RPS6KB1, SLC39A7, ZSCAN32, SOS2, AACS, CDK1, LMAN2, PSMG1, SLC25A5, TMEM147, HSF2BP, ZWINT, FKBP14, MMP11, PODXL2, RIOX1, DENND1A, ABCC3, CUL7, POLR3E, WDTC1, PUM1, MAGED2, NARF, NFS1, SERBP1, ASPHD1, NPIPB3, ASCC3, NRIP1, SLC35H1, PRPS2, P4HA2, DNPH1, BEAN1, TNFSF15, LRPPRC, PTRH2, RPL29, BANF1, TFR2, SLC28A1, H3-3A, SLC25A1, SPTLC2, NIPSNAP1, RNF115, SPATS2, PTPRU, DLG1, SIX2, TPST1, ATP11A, POMT2, GPLD1, MRPS10, ARMCX5, MRPL17, DECR2, YEATS4, SDS, NOMO3, DPH5, SLC2A4RG, LRRC41, MXRA5, EIF4E2, TRIM26, NUBPL, THBS4, SOX12, GOSR2, COPB1, CKAP4, CCDC6, SLC2A5, HDLBP, SYTL2, NME6, RPL17, LAMP5, SSR3, EPPK1, SMG5, RAD9A, NPRL3, GCDH, LGALS8, ZNF107, KRT8, MEX3D, H2AZ1, EPHB3, ADNP, EVC, PAX9, PGAP6, ILF3, RGS7, ENTR1, UBE2A, FNDC3B, SLC25A16, TOR3A, TECR, ILF2, NAA10, MGRN1, POLR2J2, PALB2, RSL1D1, SERPINH1, CELSR3, ZC3H7B, SOD1, LPAR2, WDCP, RCC1L, PAK2, HSPG2, MAN1A2, OR2F2, ATP7A, AMZ2, GEMIN6, MRPS17, DTX3, GSDMB, NDUFAB1, RAMP1, PMM2, MAP4K4, PDIA3, NTAQ1, TMEM260, SQLE, NPTX2, PACS1, RBBP8, SLAMF7, ZNF713, HIP1R, USP7, NOMO2, CRABP2, JADE2, FKBP8, METTL9, TRIM39-RPP21, COPG1, HNRNPA2B1, RPA3, HHAT, ZKSCAN4, PPP2R5E, HSF1, CTAGE15, SGPL1, DTL, CTAGE8, LEF1, WNT10B, TOMM70, MUC3A, LDB1, TRIM39, DSG2, KAT7, TOMM20, PLEKHG6, TRAPPC9, FBXO9, MINAR1, HSPD1, EIF3C, AKIP1, HMGA1, SYNCRIP, MNX1, SPTBN2, MAGEF1, GTF3C1, CEP70, RGS14, B4GALT2, IDE, PTBP1, IGSF3, ABI2, KRI1, PI4KB, STX10, ATIC, GTPBP4, FAM89B, IGFLR1, CAPN5, SLC5A3, LARP1, COQ6, CANX, ARL1, SAP30L, MMP12, METTL8, PRSS8, NFYC, SFRP4, HMG20B, PPP2R5D, AUP1, CENPE, RASSF4, FA2H, CDC50B, RNF6, TAF6, TRADD, GUCA1A, EPRS1, TSPAN6, RNASEH2B, ISG20L2, CLEC5A, TUBB, NET1, MPI, KCNQ3, NUP160, F8A3, TUFT1, SLC7A10, RBFA, KNTC1, METTL13, MEN1, CDH15, INPP5J, ATXN2L, GPR78, NKRF, XRCC4, MTFR1, SLC12A7, ZMYM1, SPAG4, PRRC2C, SMC6, SLC2A1, DLGAP5, GABBR2, VPS35, UQCRQ, PIAS3, PRPF4, INAVA, MRPS14, CKS1B, IDH3G, ARFIP2, RAN, FH, PIK3C3, ZFTRAF1, LACTB2, TSC22D4, GINS1, SLC25A10, FAM222B, RNF7, SLURP1, SLX1B, ABCE1, EDEM3, DAP, RANBP9, SUCO, FZR1, SGSM3, RPS8, RUSF1, GFUS, PTK7, PARK7, FADD, ITCH, OBSL1, NASP, STYK1, MRS2, ING1, TUFM, FKBP10, CBX4, ERBB3, NR6A1, BMP1, BCAP31, MMACHC, SLC25A22, LONP1, PSMB2, SS18L1, TRIM14, SCRN1, PRDX4, SMYD3, NEU1, PGBD3, BPNT2, BCL9, EIF2S1, MAPT, SERP1, CHTOP, RFC3, PRKCA, RAC1, MRPS27, EIPR1, EIF4G1, CLCN3, RIT1, IFNGR2, FBXO34, SLC50A1, NCOA3, KLHDC10, EFR3A, CKMT1B, SLC7A1, LGSN, ZNF117, SPINT2, NCR2, CINP, EIF2AK1, TMC6, SBF1, PLK1, H2AC25, STAM2, WDFY3, TRIP11, PDIA6, HDHD3, CCR7, ZMYM4, AP1G2, SLC11A2, PDGFC, EED, KCNK1, GPR37, ADAM28, PPID, GTF2H2, ADAMTS6, BCS1L, PTP4A3, PPIH, SRD5A1, COL3A1, FAP, AARS1, OSBPL3, ATP6V0A2, TMF1, EOLA1, H2AZ2, ESR2, NDUFS8, RPS6KA4, ARHGEF9, DUSP10, RRBP1, EIF2AK2, COPB2, NOX4, TAF10, ROGDI, IGF2BP3, CLCN7, F8A1, CD207, TRA2A, CDC42EP1, NHERF1, PDXDC1, POLM, NR1I3, SDHC, HCFC1R1, METRN, PABPC3, NLE1, ATP2A2, SPTBN4, LCMT1, PKMYT1, AURKAIP1, AKR1A1, MAP3K13, XYLT2, FANCE, TMCO1, ZNF146, SLC41A3, AHCYL1, CAPZB, CBLC, RHOBTB3, COL10A1, LRRC8E, HPSE, GNL3, POLR2D, SMC4, RAP2B, CPD, C4A, CDK16, PFDN6, SEC31A, F8A2, BAZ2A, DNMT1, CCT6A, KPNB1, MIS18A, GNAS, SFT2D2, B4GALT7, AKAP17A, KLF15, CCDC28B, NADK, CD180, ZDHHC4, STMN1, LUC7L, GPAA1, RPL26L1, COPE, COG8, TAF4, TCFL5, CATSPERB, ARF1, DGCR6L, DCTN5, SUSD4, HADH, AK2, VRK1, DERL1, TWF1, ZFP36L1, NUTF2, ROPN1B, MEGF8, DPP3, RRP1B, ZFPL1, ENTREP3, ZKSCAN1, BZW2, SOX9, DNAJC16, IMP4, HBE1, TIAL1, GOLGA1, ELL3, TRAF4, SERINC4, MLST8, CRELD2, SRPK1, CBX5, SAR1A, CTTN, HGS, NAT10, PPP1R14B, UBE2I, DIO2, RHCE, AAMP, NUCKS1, UBE2V1, ATPAF2, HMGB2, TFAP2A, NUP85, RNF141, RIOK2, SEC22B, APOBEC2, ARHGDIA, IARS1, WIPI2, UBE2H, SPAST, CSPG5, CENPF, FAT2, PATZ1, MEST, WARS2, AVL9, UGGT1, GLP1R, RBM34, YY1, MET, HOOK2, HGH1, GRB10, NPM3, GON4L, DDX56, BPTF, HOXD4, POLR2J, DGAT1, ESRRA, VMP1, GOT2, ZNF771, KDELR2, LGR4, ALG3, CUTA, E2F1, ATP9A, TIMP1, DDX52, RCN3, NUDCD3, BACE2, LYRM2, NF2, PMS2, AGO2, ACSM3, CKMT1A, CPNE7, ATP6V1C1, BCR, S100A2, VKORC1, RUSC1, MSH6, TRIM29, TMEM97, RRP1, MRPL12, STIP1, HTRA2, TNFRSF21, ISLR, HOMER3, ZFAND3, PSMB3, RAD52, DOLPP1, CST2, RNASEH2A, E2F3, ADAM15, IFNA7, ORAI2, TMEM258, MR1, ARHGEF16, HS3ST1, ABHD14A, MEMO1, XAGE1A, ZC3HAV1, SMUG1, YIPF2, MMP14, SPRR1A, CDK12, MTIF2, KIAA0586, FBXL6, NME1-NME2, COIL, ALAD, ATAD3A, CDC6, VOPP1, HUS1, LY6E, DHFR, PRR14L, TASOR, PPP2R3A, SNX27, EDC3, SRCAP, TRRAP, SNU13, PPA2, SLC35A2, CCNC, NFE2L3, XPO1, NSDHL, IKBKE, ABHD4, C11orf24, EEF1AKMT3, DDIT4, CLINT1, MED20, SPAG5, PCDH7, LAMC1, FXR1, GAPDH, PPCS, TOMM34, CSTF1, GORASP2, CD79A, INTS5, SAC3D1, HOXB9, MED14, NFYA, ARHGAP1, PAAF1, SMG7, MMP9, RNPS1, AGXT, RPL36A, SIL1, DBN1, PLPP2, UQCRH, DARS1, TDO2, MARK4, MEF2D, APOE, FKBPL, LGMN, PNPO, GRIK2, KRT19, CELSR2, ABCA4, H2BC21, NUDT21, ARHGAP35, GLG1, BUB1B, ALDH18A1, CGREF1, LAMTOR2, RTRAF, MCAM, CST4, RIOX2, SLC44A4, S100A11, GAL, TROAP, CEP83, RABGGTB, TARS1, LCT, VDR, DTNB, SZRD1, METTL1, MTHFSD, CCNB1, URB1, RAP2A, COL6A3, CD19, SLC17A5, CD1A, EFNA4, NABP2, SLC22A14, CANT1, PPIE, ZNF512B, GSK3B, RTL10, LRBA, PTP4A2, FTSJ1, SEMA4F, ATP5F1C, SARS2, CDH1, TARS2, CCNJL, WDR3, RNF24, TBL1X, SDC1, PFDN2, KDM5C, CHD1L, IFT20, RFC4, TRPM3, GOLGA5, GTF3C2, ZNF12, PSMA1, IPO4, MATCAP2, CSNK1G2, GALNT3, CXCL13, DNAJC9, AUTS2, ADGRF1, LYPLA1, MCM6, SPR, KIF14, CD84, MTHFD1, PXMP4, VAMP4, SRP54, ERO1A, GID8, RAP2C, CLCA1, CPZ, PDLIM7, HSP90AB1, STK17A, PTCD1, TRIM27, CDT1, EPHB2, SOX2, NOMO1, EPCAM, GABRQ, MUC16, GABRB1, IFRD2, MPZL1, ALX3, EGFR, SUGCT, DONSON, NSMF, UBIAD1, RORC, SLC38A10, ENOX1, STX16, PUS1, MZT2B, TTLL12, RAB25, ITGB3BP, DDX39A, AP1S1, COL5A2, GFER, AK4, DHODH, ZNF212, CASP3, RPL37, CEP250, DLG5, GAMT, POLR3D, BLOC1S5, NPIPB15, PSME4, HDGF, GTPBP3, SEC61A1, RPS2, SCARB2, TUT4, ZNF646, SPINK2, GYS1, NOL11, C1orf116, IPO9, GNB5, DCUN1D4, ATMIN, MRPS34, CES3, PLOD1, IDH2, DSN1, DGKA, SSR1, PSMA2, METTL18, PDF, SOX4, INPP4B, COL11A1, SUN1, CCNE2, HIF1A, NUP210, ATG13, CKS2, H2BC5, BLTP2, PRDX2, ADRM1, IL13RA1, SLC35B1, SMPDL3B, SAMD4A, WFDC2, AGR2, HTR3A, ITGA2, PRG2, COL1A2, CEACAM3, WDR45B, RCN1, CRYM, RBFOX2, MRPL13, BNIP1, PCYT2, DSP, KNOP1, TYW1, API5, SRP72, MAGED1, RSRC1, ICOSLG, TSLIG3A, CEP72, E2F8, SNRPE, MAPK13, TBL2, CCS, TOX3, SPDEF, AHCTF1, GMPR2, SF3B3, TRIM24, EGLN3, CLDN3, SOAT2, GNB1, MYO18A, TMED10, CTAGE9, HOXA10, HMGB3, MTMR4, RPGRIP1L, BARD1, HYAL3, EPHX3, TNFRSF9, CCNB2, USP32, TRAPPC3, HNRNPD, KIF18B, ACIN1, DIPK1A, DUSP9, IQCE, PAQR4, LOX, ICA1, GTF2H2C_2, AGAP2, STARD5, CALU, IGK, UMPS, PDP1, SLC33A1, MELK, CHST15, TBL3, ADK, TMEM248, GPRC5C, HAUS5, ZNF195, TIPRL, EIF4B, HMGN1, VGLL4, KDM5B, LSR, SPTAN1, EML3, RAD51B, CHAF1A, IQCB1, SLC5A6, ERG28, HMOX2, ERGIC3, MSTO1, KCNK12, TXNDC5, ASIC1, KDELR3, TTC13, DRG2, MMP7, FOXM1, NECTIN2, SLC7A6, VPS45, PRR15L, COPS6, GPS1, KLHL27, GTPBP2, EI24, SOCS1, SSH3, BRIP1, NIT1, DAP3, IER3IP1, NAA15, PEX6, HAUS4, PAIP1, CYRIB, PDPR, EOLA2, WDR12, BAK1, EEF1D, NRDC, C1orf35, SRSF6, TIMM17A, RPAP3, PTMA, LDOC1, FGF12, FAT1, JTB, ZNF16, MORF4L2, PRR3, SLC16A1, WWOX, GALNT2, TXNRD3, EEF1G, ZNF174, DBP, AKAP1, GREM1, BBC3, KHDRBS1, SPTB, ASPM, CD24, SMARCC1, PLEK2, PABPN1, GPHRB, CACNB3, RNPEP, BDH1, NDC1, POLR2H, PRR5-ARHGAP8, POLDIP2, STRADA, LLGL2, RPS18, RPP40, TP53I11, PCGF2, RAB26, PCLAF, SNRPD1, FANCI, SALL2, TMEM187, EIF5A, MCTS1, H2BC9, EPYC, NCDN, ARHGAP8, OR7C1, MTCH2, RAB33A, MC1R, ABHD18, TRIO, MORC2, PUS7, SDF2L1, ZNF764, ZMIZ2, TGFA, SLC12A4, HDAC6, MST1, DMAC2L, ENOPH1, PCSK1N, GJB1, COPA, MTA1, ZC3H14, TYMP, CTPS2, PSMD2, SLC52A2, DPH2, TBXT, SIPA1L1, NR2F6, U2AF2, DHTKD1, RDH11, PSG1, ZDHHC13, AUNIP, POLD2, RAB2A, STK39, TTI1, ZFP64, PREB, VPS72, CACYBP, CPOX, LARS2, KHDC4, TMEM186, CEP15, SEMA4C, YIPF6, COX10, PLIN3, PRPF6, LRRC37A3, ERAL1, CSNK1D, OAZ3, SLC39A4, ATG4B, THBS2, PNISR, ALG13, PRIM2, BIRC5, FKBP3, SND1, SLC16A7, SEC24D, PIK3R2, MRGBP, ACOX1, STX6, IRAK1, GMPPA, ANTKMT, GOLM1, MDK, H1-0, ANKRD17, DHRS2, IVNS1ABP, CHEK2, PDIA4, INTS1, H2AC6, INO80B, PFDN4, TIMELESS, GPATCH2, CYP1B1, ACOT11, KIF15, MAZ, PLAU, PLAC1, NCBP2, IFT25, P3H4, UBE2Q1, PLXDC1, PRX, RABEP2, CLTC, PSMD4, IDH1, TMPRSS11E, LRRC59, METTL25B, PHC2, DENND2D, APOBEC3B, SETDB1, TIMM17B, ANKMY2, NAA40, CCN4, ABCD1, USP21, CNIH1, PPFIBP2, MAPK8IP3, SLC9A7, SEPHS2, POU2AF1, GINS2, AMPD3, PCCB, ORC6, PTK6, FGD6, TTC38, DGCR6, NDE1, TNNI3, EMC1, FASTK, TMEM177, GSTZ1, MAP7, DCTPP1, IRF7, TTC3, IPO7, KCNN1, TFAM, ALG8, PNPLA4, UBE2D4, FNDC4, CASP6, ADAMDEC1, TPBG, NUP107, HECTD3, ZNF839, STAP2, PMF1, RNF208, NCAPH, ANGEL1, AHSA1, PRICKLE4, TBC1D8B, RBM4B, RCE1, BTBD2, GPR135, TRD, INPPL1, NREP, EPB41L1, MPZL2, CETN1, MTX1, KDM2A, ZNF282, RPN2, TBX1, ELOB, ABHD11, LMF2, CCNA2, GALNT10, TNC, TSR3, MRPL40, TBC1D9B, KPNA6, PTPN3, MTX2, CREB3L1, FAF2, KIF26B, TMED2, PHF20L1, MOSPD3, CHAF1B, GALNT7, COL5A1, SCIN, PARM1, GPI, KHNYN, CHPF, VIPAS39, STAU1, CPT1B, HFE, OXLD1, PIGT, TYRO3, ZNF205, RNF34, SMARCB1, BCKDK, TCF3, PC, NBPF1, MED15, TMEM267, SRM, SAP30, AP1B1, SLC26A6, NOC2L, ITGB8, F11R, TACR1, ACBD3, RXRB, CNP, PLA2G12A, BLNK, LRRC8B, TUG1, ALG6, MRPL2, TEDC2, GRSF1, MRC2, ACVR1B, NELL1, TPGS2, LDHA, OVOL2, FAM13A, SIRT3, MIOS, INTS11, PDLIM4, BNC1, ATAT1, VWA1, ETNK2, PSPH, PAK6, TRPC4AP, NAPG, MICAL2, NSL1, STRN4, CIT, LRRC14, H2AC8, ZNF253, COMP, SEC23A, UTP25, TMPRSS15, KCTD13, RPP21, MMP13, NSUN5, PPIC, TRMT2A, DNMT3B, ABCF1, DROSHA, DNAJC3, USP1, MRPL19, IKBKG, IBTK, HSPA4, RRP7A, CCZ1B, DEPTOR, DPEP1, UBL4A, MAD2L1, MOCOS, UTY, LAPTM4B, CBX3, EPHA1, TSPAN5, MAD1L1, HOOK1, TIA1, TOMM6, HOXC4, TFB1M, MIF, ETV4, MLEC, ULK1, EXO1, MTMR1, BPHL, SNX13, CD209, MRPL9, APH1A, AGA, CAD, MALL, ZNF573, H4C12, HLA-DQB2, B3GNT3, CORO1B, ACY1, CAPN1, STIL, DPAGT1, FMO4, TNIK, ZNHIT3, SCAMP3, TIMCC, BFAR, LRIG2, ACP1, SDC3, ATP13A2, C17orf75, SPATA20, PRRC1, ICMT, CTSA, COQ9, SRRD, SMARCE1, TM7SF2, CNTFR, OLA1, KCNK5, ESRP1, TAPBP, GPR137, AP2B1, LGALS3BP, APEX2, SULT1C2, PIN4, PPP2R3B, SDF2, PKP1, PLK4, SRPX2, ACP6, TMEM39B, SEC24A, R3HDM1, PRKCSH, ZNF124, MYCBP, EFCAB11, LYPLA2, IFNAR2, PIM2, PEX10, GFPT1, ARF5, SPSB1, ERBB2, PSMD3, DTX2, YTHDF2, DPY30, MCM10, PRMT3, ARSL, PSMB5, VPREB3, YWHAZ, PDHA1, MYBL2, PAGE1, SMAD1, TMEM214, PPP4C, SDHA, S100A1, POLB, THEM6, NME4, FEN1, GALE, PDIA5, ARID4B, PINK1, ORC5, P4HB, ZWILCH, RTEL1, PGGHG, SRD5A3, HEXA, CSTF2, H2AX, PPAT, SPOCK1, AGK, DPY19L1, TMEM134, FHIT, TBC1D16, PRKCI, C1GALT1, SEL1L3, ZNF185, ISOC2, SUMO3, ALDOA, F12, APOL5, KRT10, DHCR7, C4B, CTBS, ING2, GAR1, CHEK1, TELO2, MMP3, SKP2, RLIM, PHOX2B, RETREG2, RAB22A, RPN1, GMDS, DHX34, XKR8, RHOD, APRT, PAICS, HAMP, MAPK14, CCNO, MYO7A, GOSR1, NUDT3, RHD, PIP, ASF1B, FAF1, NEK2, SIDT1, SCG5, PLVAP, RTCA, CDC25C, SHMT2, MRE11, COL18A1, FUT6, CSE1L, BUB1, LRRC17, DNAJC12, ADAM12, RALGPS2, CST1, MT3, ZNF281, RNF39, MRPL3, NME1, C5orf22, RTL8A, LSM14B, MMP15, CHCHD2, GOLPH3, RAB3GAP2, LMNB1, PGM3, ENC1, FICD, BSPRY, MLANA, CDKN2A, ODR4, PHLDA2, ACAN, SCRIB, CLK2, AIMP1, STAU2, NOL7, KIF11, ZMYM3, HSPA5, TFAP2C, SORD, DDX19B, ALKBH4, HDHD5, NF1, ZNF7, SLC17A9, JPT1, MZT2A, SCYL3, GOLGA6L4, PDZK1IP1, TRAM1, KIDINS220, ARSJ, PRIM1, TNFRSF11A, GANAB, IMPDH1, P3H1, ERCC6L, FERMT1, RFX5, CUL4B, SPATS2L, DNA2, CERS6, NOX1, LSM2, C1GALT1C1, AMACR, SFXN1, TUBA1C, CAPN15, CDC23, ADGRA3, CISD1, URGCP, MRPL20, MUSK, NMT1, GTF2F1, SEC14L2, CUL9, PLXNB3, CCT8, DCLRE1C, FBXL18, LIG1, VEGFA, JUP, PRRC2A, TRIM10, MRPL49, PAPOLA, HUWE1, NFATC2IP, H4C11, MYDGF, ENO3, CD2AP, THOC6, DLGAP1, CST8, INTS7, TMEM106B, HEATR6, ZNF816, UGCG, NUP155, ARHGEF7, CASK, PPP2R5C, RPS5, UBE2L3, PDCD6, SNRPD2, EYA2, PPP3CB, HDAC2, SC5D, RHOT2, GRB14, RAD1, ZNF692, ASIC3, TOMM40, LAGE3, DFFA, FAM50A, MRPL48, TK1, CCNE1, R3HDM4, CTSB, MARCKSL1, RAD51AP1, ZNF682, AQP3, FIBP, CCHCR1, CDK5RAP1, WASF1, VAPB, MYO9B, SUPT7L, ATG12, DENND6B, MAST1, RACK1, SMARCA4, CLSTN1, BORA, ENTPD3, DOK5, PRSS22, NDUFA6, GGCX, AURKA, SMG8, BLM, ZNF587, ZNF34, ELF3, GTF2IRD1, TRIP13, DNAAF5, BLVRA, GAD1, IGFBP3, BNIP3, ISG15, EPN3, HAUS7, SCNM1, AMMECR1, NELFCD, VPS26C, SNRNP25, EPS8L1, GPHRA, SLC35F2, HMBS, MAP3K9, MTERF3, CIAO1, DIABLO, CDK2AP1, PMEPA1, ELMO3, ANKRD36, MTMR11, IL33R, KIAA1614, PITX2, DST, CALR, SMCO4, NUP42, KAT2A, ADSS2, ZNF250, DDB1, RXYLT1, PYCR1, CASP2, CPNE6, EMC9, CDH3, CUEDC1, FAM3A, MRM2, KIF2C, ZNF614, ZNF93, CCDC93, CP, SCAMP4, PGLS, PARP2, TOP6BL, SF3B4, DUS1L, SHARPIN, DDX27, EIF2B2, VPS41, OXCT2, GRHL2, MEA1, SLC16A3, MRPL24, BGN, GSPT1, PLCH1, BBLN, LANCL2, MCCC2, YTHDF1, PPIA, TTPAL, AP1M2, SSRP1, HNRNPC, MARCKS, NUSAP1, TMEM63A, FUT3, EXOSC5, STK26, TUBA3C, POLE2, WTAP, HYOU1, HPRT1, FLAD1, KIF18A, CD28, AGAP1, NPEPPS, CNTNAP2, BET1, SEC61G, CEP43, ADAR, SRP19, B3GAT3, RCC1, INTS8, THY1, RBMX2, CNPY2, SLC29A2, PSMD11, DDX19A, GPSM2, GPC4, MMUT, PABPC1, TRIM66, LIMS3, BYSL, PARN, GRB7, RPL3L, CDC34, H4C3, SIPA1L3, FHL2, BRCC3, PEDS1, BATF, MSRB1, ABCB6, TRAP1, PEX7, NSD1, XDH, TLE3, TOP2A, DOP1B, MAML1, MAST2, NSF, COASY, H2AC18, GFRA3, PHKA1, TDP1, TJP3, ZNF217, TRIT1, DCLK1, PLEKHM1, SNAPC2, MCM4, OGFR, MSH3, LSM5, SLC1A4, GMPS, RHBG, GAL3ST4, YIF1A, TAF12, MACO1, PNKP, KCTD5, FOXA1, MED1, ACTL6A, TMPRSS4, RUNX1, TM9SF3, PPARD, DPM2, CHPF2, MPG, SPP1, P2RY6, TSFM, CDH18, TUBGCP4, SAP130, AJAP1, DBNDD1, TNFRSF25, SUMO4, PUF60, TMED9, GCFC2, CA10, MX2, SDF4, COL1A1, PRR5, MOB1A, GOLPH3L, TFDP2, SUGP2, LDAF1, CARM1, C1QTNF3, SEL1L, TMEM132A, NXT2, IL2RA, CDK13, COG7, CDK2AP2, KRT15, NMU, CYSLTR1, SRRT, NIPBL, ZNF783, CCNF, SLC38A7, MCUR1, STEAP3, FUT8, MLH3, PSMB4, ERCC6, SEZ6L2, PCGF3, ABCF3, ARFGAP1, ACACA, CYCS, GRAMD4, WDR62, CNN2, CHRNA2, PMVK, PAXIP1, PKP3, ZNF468, PPIL2, OAS1, ZMYND8, CSHL1, GPX4, FCGBP, AIFM1, VDAC1, NME2, PAK1, YKT6, SRPRB, EIF3CL, KIF22, GGCT, RNF216, DDR1, IFT27, POLR2C, LTB, CDK5RAP3, B4GALT3, PEX13, CBFA2T2, CIB1, TPD52, PYGL, DLG3, PPFIA1, HPN, CCZ1

Column: OTT-6-447-S4.xml.xls-t-test_p-value_threshold_0_01-Unnamed_122
Caption: Health. The fold changes of genes that were upregulated in cancer are also reported (**Supplementary Table 4**)  The fold change of genes that were upregulated in cancer
Genes (1288): SYPL1, CD300A, SAR1A, MEGF9, LRRC40, SRD5A1, NR4A2, TOB2, SEC23IP, MIA3, UTP14A, M6PR, G6PC3, WBP11, DYNLRB1, ZNF443, BHLHE40, RMDN1, DPY19L4, IDH3A, PRMT2, ASMTL, PTPRN2, ASXL1, SPR, PHKA1, BTG2, UBE2W, ATP6V1C1, POC1B, SHQ1, TPP2, MCUR1, GGCX, FNDC11, SEC24A, LST1, TSPAN31, NEDD4L, IDE, JAK2, HIVEP1, CEBPG, CAPN7, GMCL1, PCSK6, ICE2, ATF3, NUP214, DDA1, SLC25A20, ARPP19, PCDHGA11, DST, RTL8C, COPS8, ANKRD46, EIF3J, EIF5, KIF5B, HEXA, S100A8, DNAJB6, BUB1, CHST12, LSM5, EGFR, POP7, CRY1, CDK4, SLC19A2, NEMP1, ADAM10, CUL3, KIN, SEL1L3, PPIG, SYNCRIP, ARHGAP6, THAP1, C12orf43, EFNB3, CAD, SLC17A5, SPTSSA, ANP32E, RNF14, ASCC3, RNF141, NFYB, TIMM17A, TUBD1, RAB1A, SDF2L1, SEC22A, MPZL1, LBH, CRNKL1, PRKD1, PELI2, SERPINB8, TEX261, FKBP1A, SMC4, HMGCR, RAB5C, ADI1, THNSL1, MED17, LRP12, EXD2, API5, DHCR7, GRPEL1, PAICS, SERPINA1, PBX1, CALU, KDELR3, INSIG2, PPP6C, PDCD2, SPART, TCTN3, POLR2C, CX3CR1, DRG1, KLC1, MCAT, CSTF1, SLC39A14, FOXD1, MCRS1, KLF9, CGRRF1, GCOM1, PCDHGA8, VPS26C, RFK, SWAP70, CCNB1, UMPS, HPR, SLC17A7, NUBP1, UTP25, C6, NEDD9, CXCL6, PEX11A, CST6, STX3, PCDHGC5, ALG9, HSPA13, NR4A1, HSDL2, CDK2, EMC1, XPO7, GTF3C5, VSNL1, CAVIN3, PSD4, GALK2, PDCL, IQGAP2, CLDN1, MPDU1, RNF41, NELL2, PBX3, IQCK, TSC2, ASTN2, G3BP2, SLC4A4, ATP2C1, IL20RA, MOB4, TMEM126B, ASF1A, LRRC31, SQLE, PINK1, DUSP10, TMEM33, PRKAA1, SLC43A3, NAA35, PTPN12, MOSPD1, PPP2R5C, CDKN2A, PRPF4, UBE2L3, SOCS5, NIPBL, ENTPD3, ESRP1, PICALM, PRP4K, MSH6, PAPOLA, HSPA12A, PREPL, ABI2, CEP63, CREB3L2, MINDY3, CAMSAP1, DDX18, RALA, BRIX1, SAMM50, NUFIP1, MCMBP, EXOC7, TUSC2, CLPTM1, EIF3A, TIMM9, RPGRIP1L, NRF1, NDC1, APOOL, ABHD10, ASCL3, ZNF442, TOPBP1, ADPRM, EML1, YAF2, RWDD2A, PRUNE1, SLC5A1, ARMCX2, IER2, PDSS1, PCDHGA9, DCTN5, TRIM3, AVEN, NCOR1, MAFF, CDK14, MTFR1, PDS5B, PPP2R2D, USP46, PCDHGA6, EFHC2, ZNF200, STAG1, EFCAB14, CCNG2, PCSK5, MRPS15, PCDHGB5, KRT17, DNAJC9, ITCH, CCZ1, KHNYN, EDEM3, PEX7, UBXN4, TSN, MPHOSPH10, FDXACB1, RBM12, MRPS17, GPN1, BMP8A, TAB2, PDCD4, GATM, POT1, ERF, PLPP1, MAPRE3, SERPINI1, B3GNT2, PPP2R1B, HMGCS2, DEFB1, TMPRSS2, PIP5K1B, TOB1, INSIG1, PSMA2, EFNB2, MCL1, DNAAF11, VAMP3, ATP2B1, DYNC1LI1, MINDY2, ABHD5, SAV1, CAPRIN1, DLG3, TEX28, CDK12, FH, AQR, MEST, FOSB, BLTP2, ZFP36, DCPS, IFT70A, AMACR, TNPO1, PCIF1, ZNF557, C6orf120, TTC3, PLA1A, COL9A3, TRIM36, CDC5L, EMC9, QDPR, DDX19A, ATAD2, MAGEH1, CEP43, MEIS2, GATA6, TPR, SLC25A17, TAF12, ZKSCAN5, SLC52A2, PHTF1, SVIL, BBS9, TOMM70, DHPS, SHC1, ZNF354A, UTP14C, UBE2H, NAGA, TBL1XR1, UBE2N, HTRA2, C6orf62, ARFIP1, NSD3, HEMK1, IFNAR2, BCL11A, YIF1A, ARFIP2, SRP72, NFYC, HTRA1, TMEM47, SENP7, CCN1, SHANK2, CRLF3, ABRAXAS2, SPIN2B, AP1G1, HACD3, COMMD10, RUNX1, KCTD14, SNX13, ZBTB11, TMEM230, IFNAR1, SLC25A32, GSPT2, HIPK3, STIMATE, ACVR2A, RAB11B, GPX3, NNT, DAPK3, PTEN, CDC73, RPUSD2, DCLRE1A, FARS2, PPP1R10, HBA2, ASNS, TPD52L1, PCDHGA3, SLC25A15, SOCS6, CSTF2T, NPC1, MAP4K5, ZNF571, MYO1E, AGTPBP1, TMEM45A, TPM1, GPR137, SNAPC3, S100A7, POLD3, RRM1, RALB, PRMT8, RRAS, CSNK1A1, ITPR1, CALCA, TRMT11, SRGAP2, USP34, PRCP, RNF39, CXCL2, HBG2, ZNHIT6, ALMS1, HBB, PLAA, CCDC59, FGF14, ZNHIT3, ZSCAN12, DHRS7, VLDLR, SGPP1, RFC3, IER3, FZD3, ENTPD7, GJA1, P4HA1, SUPT7L, WDFY3, FBXO28, WAPL, KLHDC3, NME1, TNFAIP3, HEY2, CEP57, CLGN, NSUN3, KPNA6, FBXO38, CACNB3, SPATA6, HFE, GAPVD1, ARB2A, CANT1, MOCS2, PIEZO2, LAPTM4B, NUDT21, NMD3, GIGYF2, NUP205, TM9SF1, DTWD1, GLUD1, MTERF1, GEM, PJA2, TRAF4, TASOR, SMAD4, ATAD2B, SRSF10, MYO5A, ABHD6, TLE3, HSPA4L, SLC5A3, CPD, SPRR1A, FAM149B1, EGR1, PSD3, DOP1A, ZNF43, ADK, MIOS, SKAP2, NUP98, WAC, DCAF17, ANAPC10, GCA, CDKN2AIP, MLX, UBR5, EDDM3A, SDHC, PTGS2, NUDT4B, NEK4, KIF16B, PSME3, ANP32A, GLRB, RNFT1, PAXIP1, GSTM4, RAP1GDS1, NARS2, CDK11B, PSG3, SYNE3, DERL1, RGPD5, KIF18A, TRA2B, AGK, GIN1, JUN, MAP2K4, SUZ12, ENDOD1, RGPD8, PAK2, CSNK1G3, PLCB1, OGFOD3, PPP1R15A, TFF1, AP1AR, MEX3D, P4HA2, CCT2, BET1, G3BP1, ZC3H13, ANAPC1, MED21, FOS, PEX5, USP21, TTC17, MAGED4, TCAF1, MKLN1, TMCO1, ZNF224, PCDHGA2, CRADD, PF4V1, POM121, CNTLN, EXT2, CASK, PGGT1B, DYRK3, DCTD, SEPHS1, SCN2A, ZNF225, DUSP6, BRF2, MORC4, SYNJ2, KLF12, KDM5B, PAM, TPD52, CLN5, PRRC2B, XRCC4, SUB1, CLCN4, SNRNP27, COPS2, HIVEP2, TOLLIP, GNB5, PRKDC, ARHGAP35, GLS, C5orf22, VDAC1, ZC3H14, NCBP1, ECD, AIDA, CARF, PIK3CA, CALML3, ZNF24, CDR2, ABCB7, VWA8, COG5, TFCP2, NUDT4, CDC42EP3, GPHN, PKD2, TSLIG2, VANGL1, RIOK2, DUT, ZBTB18, TMEM242, UBE3B, RRAGD, ZNF184, RNF128, IL1R2, RFC5, HSPH1, SIK1, SEZ6L2, PRKCA, WWC1, PCDHGB6, GABPB1, ZFR, EBAG9, CDK19, UBE2V1, RABIF, TMEM39A, MRPL39, ZMYM4, PYGB, STXBP1, HBS1L, PPIAL4A, KCNJ1, ITSN1, SMAD2, PTBP2, HTATSF1, MAPK14, CDC14A, KPNA1, ZBTB1, SENP6, USP39, RAB4A, SNX4, CRYZL1, PLA2G4A, CACYBP, ZNRD2, LRIF1, UBIAD1, CCZ1B, DLG1, SCG2, SRSF1, EXOSC4, TFDP2, PARP2, STK17B, RCHY1, TASP1, CCSER2, MED7, PRNP, RCOR3, NELFE, MINPP1, SPIN2A, H2AZ2, ZNF713, ZNF586, HILPDA, PIGK, PCDHGA12, WDR70, TCEAL9, RAB28, UCK2, PZP, FHOD3, MLLT10, OSBPL11, GLMN, RRAGB, GCFC2, FAIM2, MRPL42, DCUN1D4, TRAPPC4, PITRM1, DDX10, TRIB1, LY6G5C, SAXO6, NPAS2, UBA5, RBBP8, TRIM37, CERS2, PIK3IP1, DIO1, SLC25A14, THTPA, UBE2S, LYST, DDX3X, HAUS3, GALNT4, MPHOSPH6, UFSP2, ENPP4, PLCL2, YWHAE, ESRRG, PGM3, PAQR3, PCDHGA4, RBM8A, SLC33A1, HDGFL3, PRKD3, PRSS12, H4C12, BICRAL, RRAS2, FKBP4, NDNF, AGA, RHCE, TMED2, MGAT4A, SERBP1, LIMCH1, BMAL1, RBBP4, NPL, MAPKAPK2, BECN1, PDLIM7, KPNA4, AP3B1, NUCB1, RANBP2, UBE3A, STT3A, TENT5C, LIN7C, IL5RA, PEX1, PFDN6, GAD1, STK17A, ZFYVE21, IL17RC, CHMP2B, VPS72, CNOT8, RIOX2, MDM2, CLCA2, LYSET, ORC4, UBE2J1, BDKRB2, PRUNE2, AFG2B, PTPN11, DCTN4, TRMT13, CPSF6, TRAM1, TMOD3, HNRNPA3, TMED5, PAWR, ARMCX1, ADGRV1, CYBRD1, TFAM, CCDC91, PDLIM5, MYNN, SLC11A2, TBC1D30, LPAR1, PALM2AKAP2, JAG1, PARN, PCTP, C7orf25, MED8, PPIH, NFIL3, PCDHGA1, OPA1, ANK3, SPTLC1, PKP2, CENPM, MAPK13, ZNF532, IQCH, BPNT2, MAGED4B, TXNDC15, TM2D1, SLC39A8, ECI2, ZW10, KCNJ16, TLE4, CCR2, RHD, BBIP1, CEMIP, LYRM2, ARPC4, CHST3, KLF4, TSR1, BCKDHB, CEP76, LGALS8, TYW1, EAF2, ATG5, ANKEF1, ASNSD1, HSPA4, BAD, LRRC8B, MRPS7, RPS6KC1, SLC25A11, LRBA, ME2, CCDC22, CLASP1, SLC35A2, RPP14, MPZL2, SLC12A2, PPBP, TOR1A, DR1, YIPF6, RTCA, SGCB, PTPN2, USP24, CZIB, CHD1L, PCDHGA7, CEP112, TUT7, PAX9, TNFSF13, NGDN, TWF1, GADD45GIP1, RBM15, GTF3C3, TAF9B, SPP1, SLC9D1, ECT2, CNN3, KIFAP3, MACROH2A1, BPTF, MED28, CLCN3, ATP2A3, TBC1D19, FGF13, DNAJC6, PRPS1, PFDN1, FUT4, BRAP, SLC39A6, AGPS, RIPK1, CALM3, PAGR1, RGS1, SENP5, ZNF195, CTSO, UBFD1, ZNF232, MPDZ, PIGO, YLPM1, FKBP11, ZNF143, WBP1L, CDK9, FARP1, ELL2, C2CD3, ETV1, SLC9A6, INO80B, PCDHGC4, IQSEC1, C10orf88, ARL2BP, GLG1, GATD3, CPE, BNIP1, MARCKS, LAMP1, ZFAND1, RAD21, HBG1, ELF2, DCLK1, RGPD6, VPS13D, PEX3, TRIM32, UQCC1, RAB3GAP1, HIKESHI, DESI1, METTL2B, ZDHHC3, STAM2, BMPR1A, ULK2, MTMR2, COPS6, SPRY2, TNKS, COBL, GLIPR1, POM121C, CREB3, INTS12, TMEM97, SMYD3, CREBL2, LIMK2, TDP1, MEX3C, GNAS, SPRED2, MYO6, TLR1, FKTN, EXOC2, ZNF175, DCBLD2, TSGA10, SNAPC1, DIS3, SIK3, ARHGAP5, SAMHD1, TIPIN, VRK1, RPRM, SOS2, MAP7, GEMIN6, GGA2, RGS2, ACOX2, NCAPD3, FERRY3, AGGF1, SNX16, PCDHGB4, ADH6, DHX8, ARFGEF1, IRS2, GFPT1, PRORP, CYB5R4, TWSG1, PCID2, CA12, ARF4, NKRF, UEVLD, PLGRKT, ARMC9, SUCLA2, PEDS1-UBE2V1, STAT5B, PPIC, NCOA1, DEPTOR, STX8, ZNF292, SPATA2, ALKBH1, SCCPDH, IPO5, RHOQ, PAFAH1B1, PALS1, WARS2, TMEM50B, UBE2B, GALNT10, PHC1, DCAF15, GM2A, KLHL41, CENPQ, PITPNA, RAB5A, PPP1R7, CAND1, C1QTNF3, SSX2IP, PLD1, HIBCH, LIAS, ATG13, PDE4DIP, GCSH, GOLT1B, TMEM185B, PCDHGB1, CD302, UBE4B, JUNB, PDE8B, ICA1, ZSCAN5A, TRDMT1, EIF1AX, ARHGAP12, SOX9, MSH2, NUP155, INTS6, PIH1D1, NR5A2, RNF146, MTF2, GOSR2, WIPI1, PAPSS2, AP4M1, ISCA1, PLCB4, ODF2, SLC61A1, MTARC2, PDE6D, FLOT1, MTPAP, FEM1C, STEAP3, SORT1, ADAM23, GBE1, PCDH8, MAPRE2, CDK11A, UXS1, LEPROTL1, RANBP9, H2BC12L, GULP1, SLC30A5, NAA16, RADX, DUS4L, ZNF75D, ATG14, PYCR3, TTC1, PCGF1, CDC27, ATF6, MTUS1, WEE1, UCHL5, CANX, PPP1CB, WDR1, MTMR1, GLE1, EEF1AKMT3, JUND, SPTLC2, WWC3, NOD2, ABCE1, ANKHD1, SIAH2, SPCS2, SNX19, CIAO1, SNX2, MRPS18A, VCAN, OSBP, CDH11, ZNF165, RNF123, SCAMP1, CWH43, CCL23, TOMM22, DNAJC12, ALG13, RHOBTB1, EXOSC5, PCDHGA10, MRPL48, CRIPT, RAD1, TRIO, EGLN1, GK, GAS1, SOSTDC1, CPT1A, NPAT, KIAA0040, P2RX4, SMC6, PPP1R12A, ARRB1, PCDHGB7, PTP4A1, GALNT1, CASP8AP2, MRPL35, LYRM4, VPS41, PSEN1, ZSCAN32, PCDHGB3, BTD, CUL4B, TRPC1, PWP1, R3HCC1L, ZNF593, IFIH1, HERC1, TTC33, CHIC2, EXOC5, AIMP1, SNRNP40, RAB22A, TGM2, POLR1G, PKP4, KRR1, HBA1, PPP3CA, RPRD1A, PCDHGA5, DLAT, OAZ2, TMEM38B, RAB27A, PCDHGC3, GCNT1, GTF2H1, HBEGF, POLR3B, GDI2, RANGAP1, ARIH1, NUP50, NR4A3, GRB10, TMF1, ING1, FOLR1, TNFSF12-TNFSF13, ORC2, MAN1A2, ZNF112, SMC2, FZD5, CLASP2, ACOX1, IL1RAP, MYO1B, PCDHGB2, PTCH1, APP, SMURF1, ERO1A, CD55, UBXN8, TRRAP, PTGER2, C11orf24, ZSCAN26, HS2ST1, TMEM208, PDE10A, MAGI2, PDZD8, ICMT, SSBP2, CYP51A1, TRIM27, ATP6AP2, DAB2, KLF6, KMT2A, MEN1, SMARCC1, FXR1, KHDRBS3, PEX13, DMD, PIAS2, IL6ST, SPDL1, PTER, CD36, MAK16, RPH3AL, BICC1, HSPA1L, CAMSAP2, BCL7B, TOPORS, CHST15, CRLF1, BICD2, DDX28, BABAM2, CGGBP1, ZNF473, DIPK1A, IL13RA1, UBE2D1, TMEM63A, PNP, CD58, PNO1, SEC23B, MRPL18, GMFB, EIF2B3, AASDHPPT, PPM1D, BTG4, RABAC1, FPGT, CDS2, BCAP29, PPP4R3A, POP5, FBN2, H4C11, ABHD17B, TMEM106B, PCBP2, CUL5, FKRP, ENSA, TGDS, NCLN, SSR1, PDLIM4, ING2, NR2F1, RARB, FUT8, CREB1, KLHL26, FLAD1, ST3GAL6, RAD50, MITF, TOR1AIP1, GP5
